Gene lists read by software from the paper's tables and supplementary files (Rummagene). Names were converted to human gene symbols, whatever the organism studied; row order is not kept.

Genes (14): CA9, CCL25, CD69, EZR, FADD, HGF, IL27, ITGA1, LIFR, PARK7, PECAM1, TNFRSF1B, TRRAP, VIM
Column: fped-09-755437.nxml--Unnamed_0
Caption: the biomarkers, no correlation between biomarker expression and BW or GA could be confirmed (**Table 3**)  Correlations between biomarkers (n = 18) and GA or BWVIMCD69TNF-R2PARK7FADDHGFTR-APEZRLAP TGF-beta-1CAIXITGA1ErbB3/HER3ErbB4/HER4LIF-RIL27-APECAM-1CA-125CCL25

Paper: PMC8570110
